Paper: PMC8033741
Gene lists read by software from the paper's tables and supplementary files (Rummagene). Names were converted to human gene symbols, whatever the organism studied; row order is not kept.

Column: 13000_2021_Article_1091.nxml--Gene_Biomarker
Caption: A 6**1**  Next-generation sequencing analysisSMARCA4APCJUNNRASKRASBRAFPD-L1TNMMSAHLA-I
Genes (9): APC, BRAF, CD274, JUN, KRAS, NRAS, SMARCA4, TENM1, TPO
